Paper: PMC5973269
Gene lists read by software from the paper's tables and supplementary files (Rummagene). Names were converted to human gene symbols, whatever the organism studied; row order is not kept.

Column: emss-71729.nxml--Unnamed_11
Genes (13): BCL2, DLK1, FAM117A, MAD1L1, NREP, QKI, RBPMS, SENP7, SETBP1, TCL1A, TP53, TSC22D2, WBP4

Column: NIHMS71729-supplement-Supplementary_Tables.xlsx-S6_-_Methylation_Regions-Closest_Gene
Caption: associations with the bottom 5% of mLRR-Y (greatest mLOY) than with the top 5% (**Supplementary Table 1**)
Genes (30): ABHD8, ABTB3, AGAP2, ALPG, ARHGEF10, B3GAT1, CPEB1, DAZAP1, DENND11, DHFR, FOXI2, GALNT9, GDF2, GJB5, HENMT1, KDM6B, LSM14A, NECTIN4, PI4KB, SEPTIN5, SMOC2, SND1, SZT2, TBC1D16, TELO2, TMEM102, TNFSF4, TNK1, UCN, UNC5C

Column: NIHMS71729-supplement-Supplementary_Tables.xlsx-S8-_Prostate_Cancer_Lookup-Unnamed_7
Caption: associations with the bottom 5% of mLRR-Y (greatest mLOY) than with the top 5% (**Supplementary Table 1**)
Genes (62): ADNP, AR, BOD1, CCHCR1, COX18, CTBP2, EBF2, EEFSEC, EHBP1, FAM111A, FARP2, FERMT2, FGF10, FOXP4, GOLPH3L, HNF1B, HTR3B, IRX4, ITGA6, JAZF1, KCNN3, KRT8, LDAH, LILRA3, LMTK2, MLPH, MMP7, MSMB, MYO6, NEDD9, NKX3-1, NLGN3, NOL10, NOTCH4, NUDT11, PDLIM5, PEX14, PHLPP2, RAD51B, RFX6, SALL3, SHROOM2, SIDT1, SIX1, SLC22A3, SLC25A37, SLC41A1, SP8, TBX1, TBX5, TERT, TET2, THADA, TMPRSS2, TNS3, TRIM31, TRIM8, TTC9, XAGE3, ZBTB38, ZGPAT, ZNF652
